Source: Rummagene, which extracts columns of genes from supplementary tables. Genes are given as human symbols even where the study used another organism, and not in the table's order.

Genes (6): BRD2, BRD4, MYC, TRIM24, BRD3, SPOP
Column: pnas.2220134120.sd02.xlsx-Sheet1-Unnamed_2
Caption: Dataset S02 (XLSX)  Click here for additional data file

Genes (486): KALRN, TSSK3, MAP3K4, TSSK4, RPS6KA3, IRAK3, MAP3K9, AK1, ERBB4, MAP2K4, MINK1, SRC, PTK6, ROR2, RIOK1, EIF2AK4, CSNK1A1, MELK, CAMK2G, YES1, GRK6, RPS6KB2, MARK4, STYK1, TESK1, NEK8, MKNK1, PKN2, VRK1, CDK15, PLK2, FRK, MAPK13, ATM, TLK1, MAST4, CAMK4, BMPR2, LRRK1, MAP4K1, NTRK3, FER, PRKAA1, SRMS, GUCY2D, CIT, MAPK14, TBCK, CSF1R, DYRK4, MAPK6, WNK1, DAPK3, PIM1, GRK3, ACVR1B, BRAF, PTK7, PNCK, MAP3K11, PRP4K, NUAK2, KSR1, FLT4, TNK1, TRIO, BMPR1A, PRKX, PRKCB, BRSK1, PDK3, MAP3K13, IRAK1, TSSK6, PCNA, MARK2, LRRK2, ROR1, IRAK4, AKT2, MYO3B, DAPK2, MAPKAPK5, NPR1, TESK2, POLR2A, CAMK2A, HIPK4, TYRO3, STK31, NEK3, PLK1, MAP3K3, TLK2, TAOK2, TGFBR2, MAP3K7, EPHA4, LMTK2, PKN1, HUNK, STK10, GRK5, BCR, STK24, MASTL, PIM2, RSKR, NRBP2, EPHA2, PIK3R4, EPHB1, PRKCE, MYLK4, CHUK, CDKL4, WNK3, PRKD1, PSKH1, LMTK3, FGFR1, PRKCD, NTRK2, EIF2AK3, PBK, CDKL2, PAK3, PAK2, MAP2K1, PRKD2, LIMK1, SCYL1, NTRK1, TTN, ERN1, MAPK12, MAPK9, MAP3K5, RPS6KA5, RAF1, CILK1, CAMK1D, PDPK1, CDK1, MAP4K4, CDKL5, MOS, AK3, TSSK2, DYRK3, SIK1, EPHA1, PLK3, PHKG1, MUSK, ROS1, AKT1, DYRK1B, PDGFRB, RIPK1, MAP2K2, AURKB, STK39, FLT1, STK40, TXK, RPS6KA1, RYK, ITK, EEF2K, PRKAA2, IRAK2, LCK, MAP4K5, DYRK1A, SIK2, JAK2, CAMKK2, WNK4, PSKH2, PRKACG, PDK2, TTBK2, MAPKAPK3, LATS1, GRK4, MAPKAPK2, PKMYT1, WEE2, VRK2, MARK1, ROCK2, LMTK1, MAP3K20, STK35, TSSK1B, CLK3, MAP3K2, STK38, CDC42BPG, FGFR2, MTOR, PAK1, HIPK2, NIM1K, GRK2, CDK7, MAP2K3, STK4, PRKCA, PRKG1, DCLK2, TNNI3K, CDKL3, PTK2B, TIE1, PHKG2, SMG1, RPS6KL1, PRKG2, CAMK1, SYK, CLK1, STK26, RET, STK3, RPA3, RPL23A, EPHB4, ACVR1, GAK, IGF1R, CDK9, SBK1, CDK3, IKBKB, TTK, EPHA6, COQ8B, MAP3K8, HIPK1, STK36, NUAK1, JAK3, LYN, NRK, BUB1, NPR2, MAP3K12, PRKCI, ADCK2, CDC7, GSK3A, ABL1, CDK10, STK32A, SNRK, TRIB2, FGR, MARK3, POLR2D, NEK4, BMPR1B, PRKCQ, GUCY2F, UHMK1, ULK3, CSNK1E, MAST1, BLK, INSRR, NEK7, AKT3, NEK1, EPHA7, AURKA, CDK20, CDK17, CSNK1G3, RIPK4, MKNK2, RPS6KB1, ABL2, CAMKV, ULK1, NEK10, HASPIN, LTK, LATS2, TAOK3, PRKCG, PRKCH, PRKCZ, ACVR1C, TBK1, DDR2, CDC42BPA, TRIB3, ACVR2A, PLK4, PRKACB, ANKK1, INSR, HIPK3, CSK, FGFR3, PASK, GCK, BTK, STK17A, MAPK8, EPHB2, FLT3, ALK, STK38L, MAPK1, CAMK2B, RIOK2, DCLK1, SCYL2, STK25, RPL9, EPHB3, CLK2, PAK6, OBSCN, CDK4, RIOK3, PRKACA, STK32B, MYLK2, DAPK1, SGK3, SGK2, MAPK7, NEK5, STK33, ADCK1, MAP2K5, SRPK3, DMPK, BMP2K, RPS6KA4, DDR1, MAST3, EPHA3, TYK2, EIF2AK2, CSNK1D, CSNK1G1, RPS6KA6, MAK, CLK4, CAMK2D, CSNK2A1, RIPK2, MAPK3, PDGFRA, ATR, WNK2, MAP2K6, MATK, IKBKE, SBK3, CDK14, STK16, CDK11B, CDK2, NRBP1, ADCK5, MYLK3, HCK, PDIK1L, RIPK3, FGFR4, SPEG, NEK2, NEK11, CAMKK1, TEC, NEK6, PAK5, CDK12, SLK, MYO3A, AMHR2, TEK, EIF2AK1, TNIK, ZAP70, CDK16, DCLK3, MERTK, EPHA10, GSK3B, TRPM7, EGFR, FYN, KIT, CDK11A, TTBK1, BRSK2, RNASEL, MAP3K6, PTK2, PINK1, CDK18, TRIB1, ULK4, STRADA, AURKC, PKN3, TAOK1, ERBB3, AAK1, RPS6KA2, MST1R, STKLD1, WHR1, CHEK2, CSNK1G2, COQ8A, MAPK15, MAP2K7, EPHB6, PRKD3, ERBB2, FASTK, VRK3, CDK5, NEK9, ACVRL1, CAMK1G, TRPM6, AXL, DSTYK, MET, MAP3K1, MAP3K10, KSR2, SCYL3, BUB1B, SGK1, ILK, CDKL1, TEX14, ULK2, MAST2, EPHA8, TNK2, DYRK2, WEE1, MAPK11, AK2, SIK3, CASK, PRKDC, JAK1, CHEK1, OXSR1, KDR, MLKL, STK11, PDK4, MAPK10, NLK, TRRAP, LIMK2, SBK2, STK17B, ARAF, CDK6, CDK13, POMK, MOK, MAP4K3, FES, CSNK2A2, PIM3, ROCK1, CDC42BPB, MAP3K14, EPHA5, PAK4, PDK1, STK32C
Column: pnas.2220134120.sd04.xlsx-human_kinase_library_ABBV-744-Supplementary_Table_S4_Kinase_CRISPR_screen_summary; pnas.2220134120.sd01.xlsx-human_kinase_library_ABBV-744-id
Caption: Dataset S04 (XLSX)  Click here for additional data file

Genes (1458): DCUN1D2, TRIM45, FBXO46, KLHL18, MTA1, TBL1XR1, PHF10, DPF1, HERC3, EPS15L1, VHL, ZNF217, USP9X, SND1, ZBTB1, CUL3, CPSF1, TNIP1, PRPF8, SUPT16H, KDM8, USPL1, SKIC8, BIRC6, FBXL6, KLHL21, ZMIZ1, FBXO15, PSEN1, SF3A1, LNX1, FBXO6, CBLB, SOCS1, NAA40, TMEM129, HUWE1, ARID4A, VRTN, USP43, TRIM11, USP25, RNF148, FBXO42, RNF166, PWWP2A, DRC5, UHRF2, LRWD1, KAT6B, UBR4, USP51, RNF115, DCUN1D5, RNF7, SCML2, PSMD7, KLHL25, CHD8, MBD3L1, KLHL24, WRNIP1, FBXW8, NLE1, NHLRC1, PCGF1, ESR1, PARP11, OTUD3, ZNHIT2, NCOA1, OTUD5, GRWD1, ZBTB26, BARD1, TRIM59, USP17L7, NSD2, MTA2, UBOX5, ANAPC10, DCUN1D1, UBE2D4, LCORL, HDAC2, BTBD19, TRIM38, AURKA, BAZ1A, EIF3H, USP31, TOPORS, USP36, SPSB1, RNF128, CRBN, ATAD3C, TRAF3, SETD7, TBL1X, PRMT6, UBE2L3, SMARCC1, USP44, UBXN1, RNF216, PRMT7, N4BP2, KLHL31, GCH1, OTUD6A, DCST1, BRPF3, RNF170, RNF6, ZBTB33, YWHAZ, ASB14, RBBP5, PHF7, RNF139, KBTBD7, PHC2, HECTD2, KCTD11, WDR59, ARNT, RNF125, KBTBD13, SIRT1, YWHAH, BRWD1, ANAPC2, BAZ2A, NOSIP, ZBTB46, KLHL33, RNF19B, ARID1B, ASB10, UBA3, GMCL1, PPARG, UBL4A, SUV39H1, ZBTB43, ABL1, DCAF8, OTUD7A, PRAME, FBXO34, UBE2F, SENP2, ASB6, SUV39H2, USP5, DCAF15, ARK2C, PBRM1, ASB2, RUVBL1, CHD7, E4F1, USP46, RFPL1, UBE2N, MEN1, EHMT2, LONRF1, TNIP2, SPSB3, RNF112, TDRD5, BRD4, FBXW11, SIAH1, BLTP3A, MBD2, PHF3, FBXO32, FBXO48, ATAD3A, ZNRF3, KLHL6, CTR9, MIOS, WSB1, MPND, GTF2H2, RNF135, CHD1, USP18, KCTD21, MARK3, MEX3D, OBI1, BRD9, HDGFL1, RNF5, CDY2B, ZBTB6, UBR1, KANSL1, ASB5, UBXN2A, FBXL20, BAZ2B, TMEM183A, ZZZ3, MEX3A, RNF207, DNMT3B, NBR1, UBAP1, JMJD8, KDM5B, RNF215, RASD2, ANP32A, KLHL28, UFM1, CARM1, SUPT5H, MYCBP2, TRIM37, UBL7, SUMO3, DORIP1, RNF11, KLHL13, UFD1, DCAF11, ABTB1, ASB8, PSMD4, DTX4, CHD5, TADA2A, MIB1, ZFTRAF1, FBXL4, CORO7, AMFR, MAP3K2, STAMBPL1, PHRF1, ACTR8, NACC2, FBXL13, UBE3A, UBD, LONRF2, TDRD10, UBR2, RYBP, KDM5D, KLHDC7B, CDC23, SOCS4, SNRNP40, TRIM27, ATG16L1, MID2, NRBF2, ARID4B, EIF3F, RAB40C, PHF19, TRIM41, MYNN, YAF2, ARID1A, ASB1, ZBTB40, RAD54L2, ASH2L, KLHL3, CYLD, TRIM55, PHIP, OTULINL, MKRN1, TRIM47, DTX2, BIRC2, MYSM1, DPY30, SMYD1, SIRT7, CIAO1, FBXW12, RNF40, DDA1, PHF6, BIRC3, SOCS3, KLHL4, TRIM44, CDY2A, RNF39, REV1, HERC1, GATAD2A, TDRD6, BAZ1B, TRIM64, SART1, ISG15, IFIH1, TAF5L, MAP1LC3A, UBA7, FBXO38, PHF21B, CDC16, PHF14, MED8, SPRTN, CBX4, HERC6, MAP3K5, RNF212, RNF26, SMURF1, NAA16, KMT2B, KBTBD11, SIN3B, ACTR6, CBX3, RNF149, ANAPC13, NAT14, UBE2D3, KDM7A, EMSY, TRAF5, SIK3, TLE2, TAF12, SMARCB1, CBX8, DPF2, RIOX1, SETD1B, IKBKG, USP16, DNMT3A, PIAS2, NUB1, FBXO47, EPC1, USP37, SMARCA1, STUB1, TRIM65, TET3, ANAPC11, ERCC8, BRSK2, UBE2D1, FBXL18, KBTBD6, KDM6B, HERC2, MBD3L5, FBXL3, KLHL14, ABTB3, TNIP3, RNF10, HECW2, KLHL20, ZBTB12, RNF19A, PADI2, DR1, TAB2, WDR26, GGA1, NAE1, RNF213, RNF2, USP17L4, JMJD1C, NEDD4, KBTBD12, UBE2B, ING3, PSMD14, WDR5, USP9Y, FBXO30, DCAF10, ING2, RNFT1, UBE2V2, SIN3A, UCHL5, TRIM72, TRIM24, ATG12, DCAF5, RNF17, ZFP91, MID1, CBLL1, TRDMT1, UCHL1, PRDM2, RNF144B, RIGI, TRIM15, KBTBD8, SPOP, UBE2K, LONRF3, GPR75-ASB3, CDC27, RSF1, RNF41, CUL4B, OASL, SMARCA2, HGS, FBXO24, OPTN, CRB2, HLTF, BTBD17, INO80C, BAP1, RNF180, RBBP7, HMG20B, FBH1, USP30, UBE3C, SHPRH, CDY1, USP3, ZBTB7C, CUEDC2, SMARCD3, TRIM71, MBIP, SAP18, CDC73, STK31, HSPBAP1, TRRAP, BRDT, KDM4A, FBXW5, ABRAXAS1, SFMBT1, USP38, TRIM25, TTC3, OTUB1, SIK1, RUVBL2, BRCC3, BRD8, DTX1, PARD6G, SPOPL, TOM1, REST, KLHL22, PRMT5, USP32, MBD1, SUMO1, USP33, SQSTM1, FBXL8, IBTK, USP22, NAA20, KDM3A, NOD2, TRIM21, RNF168, RING1, SKP1, KDM3B, NSMCE1, TRIM35, RAD54L, DDX59, TRIM48, RNF138, HERC5, RNF20, UCHL3, UBE2Z, WDSUB1, TAF6L, UBE2D2, CENPA, SETDB1, CXXC4, FBXO39, ING4, ZBTB32, DCAF12, ACTL6A, COPS6, UBE2I, FBXO21, PRMT8, FBXO44, OTULIN, UBE2E2, ZBTB5, TRAF2, RNF13, UBE4B, LRSAM1, USP17L2, AREL1, FBXO8, ARID3B, OTUD4, FBXL12, SKP2, MARK2, G2E3, RAB40A, SYVN1, RNF32, TRIM60, TAF10, KLHL42, ZCWPW1, RBBP6, UBAC1, CSNK2A2, CUL4A, SUPT3H, KCTD5, SIRT6, KLHL27, KMT5C, RBBP4, CTBP1, PIAS1, DNMT1, UBQLN2, USP26, KEAP1, KMT2D, ASB16, KDM6A, TRIM40, FBXO4, VPS41, MTF2, FXR2, ELL3, FBXW2, UBAC2, ZBTB8A, MAP1LC3B, KDM2B, PCMTD1, CDCA3, NOD1, USP54, CCNF, ENY2, UNK, TRIM26, WWP2, SUPT7L, USP10, TRIM46, PARD6A, NEDD8, ELOA, BTBD1, SAE1, USP42, LATS2, UTY, HDAC1, DCAF7, KCTD13, AHR, OTUD6B, USP17L1, RBCK1, USP1, BTBD2, CUL1, BTBD7, KLHL40, BRD1, MGRN1, RFWD3, HECTD4, RNF181, HDAC7, CREBBP, PAN2, NCK2, JARID2, CDK9, POLE3, BIRC7, TBL1Y, MINDY4, KLHL9, TRAF6, SH3KBP1, PHF21A, SMARCE1, FAF2, ZBTB49, CSTF1, FXN, PHF23, UBXN4, ZNHIT1, HAT1, UBE2E3, FUS, ASB17, RFPL2, MAP2K5, KAT7, RNF44, SPART, JMJD7, SOCS5, TRIM61, FBXL7, ZBTB14, GNB2, FBXO22, MORF4L1, POC1B, UBXN7, GLYR1, PADI1, KLHL12, NCOA4, ELOC, PRKN, CRB1, KBTBD3, PELI1, MALT1, RFFL, HDAC6, SH3RF3, TDRD9, MDM4, CBLL2, UBE2U, SMARCA4, BRPF1, VPS11, FBXW7, NAA60, NAA50, TRIM63, RMND5A, BRD2, HOXB4, RNF186, RPS27A, ZBTB39, KLHL17, SUDS3, BCORL1, CRB3, PAFAH1B1, RCOR2, MLLT6, KATNB1, CHFR, ANKIB1, ATAD5, USP19, PIAS3, MKRN3, TRIM33, MINDY3, KLHL10, ARID5B, RNF141, TADA3, DCAF6, USP17L3, AMPH, SMU1, HDAC11, PCGF5, TRIML1, RNF152, UBE2J2, ASPNAT, CBX7, ZBTB47, PAF1, SUPT20H, NUP43, HDAC10, PELI2, UBE2Q2, RFPL3, MBD4, TET2, PML, MAP3K1, HINFP, UBE2G2, TRIM13, BAG1, BCL6B, UBR3, PAXIP1, ASB7, CTBP2, RNF14, SUMO4, TRIM17, ATXN3, FBXO36, RNF114, CDC20B, PARD6B, RAG1, SHARPIN, WDR24, MBD3L3, SIRT2, MLLT10, CXXC5, USP12, TDRKH, HCFC1, FXR1, USP34, HIC1, YWHAE, NEURL1B, OTUD1, EP300, ASB4, PADI3, LNX2, NRIP1, TAF5, MARK4, VPS8, RNF220, MAEA, XIAP, ELOA2, TRIM5, TADA1, ATAD2, EMC9, ASB12, DNAJC2, TRIM2, CCNB1IP1, CBL, UBQLN4, NEURL2, CISH, PHF13, KLHL32, UBXN11, GABARAP, KLHL1, CHD2, KLHL15, CHD4, CDY1B, RNF145, VPS36, RNF130, ZBTB17, ZBTB45, CCIN, UBE2H, KAT6A, TOM1L1, HERPUD1, NSMCE2, ZFPL1, KDM4C, WWP1, OTUB2, BTAF1, NCOA2, SAP130, RNF25, FBXO28, SET, WSB2, MSL3, COPS5, FBXO16, ZSWIM2, RNF169, UBE2V1, UBE2M, FBXO45, FBXL5, MYLIP, MIB2, USP24, PWWP2B, YOD1, PRKCI, SIRT4, FBXO41, PSEN2, ZBTB9, ATRX, NAT9, ACTR5, TRIM8, KDM4D, BFAR, PRMT9, PADI6, RNF8, KBTBD4, RAD23B, USP27X, MGA, UBQLN1, KAT5, TOLLIP, SUMO2, TTF2, SENP1, PCGF6, WDR82, RAD18, MCRS1, TAF9, BPTF, FEM1B, JADE1, NSD1, KDM4B, RNF133, EZH1, NCOR1, RAD54B, LGALS3BP, HDAC5, BRCA1, ZBTB35, JOSD1, PJA1, RNF214, FBXL22, UFC1, UBE3D, TRIM68, NSD3, ZRANB3, FBXW10, ITCH, SMARCA5, HERC4, RNF24, SETDB2, RNF175, SMYD3, SIAH2, TRIM31, NFRKB, TRIM49, ANAPC1, NCOA5, PJA2, FBXW4, PHF11, KLHDC7A, HIC2, ZBTB44, ELOB, TP53BP1, AMN1, RNF126, DCAF1, KLHL5, MORF4L2, CHRAC1, USP40, GTF3C4, CDC34, FBXL19, TDRD3, LRR1, MINDY1, SUZ12, RCBTB1, NCOR2, TULP4, DPF3, CBX6, TRIM6, BTBD3, FANCL, CECR2, AEBP2, IVNS1ABP, MINDY2, FBXO9, SOCS6, PPIL2, UBAP2L, ANAPC5, SCMH1, NCOA3, RBX1, FBXO11, HECW1, RNF31, FBXL15, ATXN7, ZBTB2, RNF185, SENP7, SRCAP, CGRRF1, SANBR, KAT8, RFPL4A, USP17L8, VCP, TRIM36, UBE2W, RNF157, KMT5A, GABARAPL1, NAA30, BMI1, PCMTD2, TRIM7, KDM1A, ZCWPW2, PEX12, NEURL1, ARIH2, ZBTB21, CXXC1, SIRT5, MECP2, STAM, PDZRN3, FBXL17, TRIM6-TRIM34, SF3B3, USP20, ABTB2, KLHL34, UBE2E1, SH3RF1, FBXO17, KLHL36, DNMT3L, KBTBD2, RNF121, OTUD7B, KDM1B, FAF1, NAT10, ING5, TAF1D, HCFC2, USP45, YWHAB, FBXO10, PIAS4, PHF2, YEATS4, FBXO31, RNF113B, PPP2CA, USP48, FZR1, KAT2A, ASB3, SENP8, PHF20, ZRANB1, TRIM28, JOSD2, TNFAIP1, TMF1, ZBTB34, ZBTB22, TDRD7, KANSL2, GGA3, TLE1, UIMC1, MDM2, UFSP2, PHF5A, UBE2G1, RNF187, LEO1, EPN1, MARK1, GPS2, AP1G2, ZBTB7A, DCAF17, SDCBP, CUL7, TRIM42, CSNK2A1, RNF144A, TNFAIP3, TRAIP, ANKFY1, POLD3, HELLS, NACC1, RANBP2, RNF183, MBD3L2, TRIM77, UBE2O, DTL, FAN1, HDAC9, JMJD4, RNF150, UBE4A, RLIM, ZBTB8B, TET1, L3MBTL4, TFPT, RNF167, SENP6, STC1, NUP98, BACH1, ATAD3B, RNF34, SMARCAL1, UBASH3B, TDRD12, POLK, HACE1, RFPL4B, UBA5, RHOBTB2, RWDD3, HDAC3, SOCS2, USP29, ZBTB16, ZBTB24, EP400, USP11, AFF1, SMYD5, ELL2, DMAP1, MEAF6, SENP5, TNK2, ZBTB25, VPS18, CUL2, FAAP20, SMARCAD1, ZNFX1, YWHAG, RTF1, TRIM67, HDAC8, RACK1, STAM2, HECTD3, RAB40B, UBASH3A, KLHL26, MSL1, TRIM56, RNF123, CHD6, PADI4, SPSB2, CDYL2, MLLT1, HECTD1, KMT2E, CNOT4, UBE3B, UBLCP1, PRPF19, DTX3L, MLLT3, SAP30, TFG, KMT2A, FBXW9, RCHY1, KLHL11, ASB9, CDC26, ZNRF1, TRIM39, ERCC6, ZBTB18, ZBTB20, DCAF4, ZBTB10, SPSB4, ZNRF4, TRIM62, INO80B, PHB2, SETD1A, PPARA, JADE2, GGA2, GZF1, MTA3, KMT2C, ZC3HC1, KLHL2, BAG6, EED, USP17L5, ZBTB7B, DNAJB2, NCOA7, BCL6, TRIM43, JMJD6, STAMBP, WDR48, PDLIM2, INPPL1, RNF43, WAC, KANSL3, YWHAQ, PCGF2, TRIM54, ZBTB3, NOC2L, PELI3, EAF1, UBA6, USP7, PRMT1, UBR5, PLAA, BTBD9, IRF2BP1, KLHL30, PRMT2, LZTR1, PHF1, MUL1, MKRN2, SGF29, ARID2, RNF146, TRIM10, BIN1, UFSP1, TRIM4, TAF1A, MBD3, RHOBTB1, PHC3, MBD6, DCAF16, RHBDD3, MEX3C, ANAPC7, MBTD1, SPHK2, ZBTB41, EPN3, ASB11, TRAF7, UBE2J1, USP8, TRIM73, PAGR1, ING1, DDB2, LCOR, CDYL, RNF208, DDB1, ZBTB38, SH3RF2, CDC20, FBXL16, GATAD2B, BACH2, KDM5C, NSFL1C, NCOA6, RTF2, CBX2, DOT1L, RNF113A, KLHL41, ASB13, TRPC4AP, RHOBTB3, PHF12, ZBTB37, FANCD2, SMYD4, UBE2T, DCAF13, CBX1, FBXO43, UBXN6, CCNT1, RC3H2, TAX1BP1, FBXO40, AMBRA1, NAT8, ANKRD13A, INO80D, NAA15, FBXO33, PRMT3, CDK2AP1, PCGF3, ENC1, TRIM51, PEX2, WDR5B, ZBTB4, TSG101, USP53, NEDD4L, ATAD1, ARID3A, SOCS7, ARIH1, EMC8, IRF2BPL, RNF4, RICTOR, RCOR3, WDTC1, L3MBTL3, CHORDC1, LCK, ARID5A, CD2AP, VPS72, TFDP1, AFF4, NSL1, KCMF1, SMARCC2, BLTP3B, VCPIP1, MBD5, CUL9, NPLOC4, USP4, TRIM69, USP35, KCTD6, MAP3K3, KLHL38, FBXL2, TRIM58, FBXL14, UBXN8, TRIM9, MSL2, USP47, RNF217, L3MBTL2, BRD7, AUP1, UBQLN3, RNF122, EAF2, RNF182, RC3H1, PRR15L, MNAT1, ACTL6B, MRGBP, KLHL8, NFX1, ZBTB48, LTN1, ATG3, BTRC, USP13, ZMIZ2, TRIM50, HDAC4, YEATS2, ATXN7L3, SSRP1, SETD2, COMMD3-BMI1, PWP1, CADPS2, ANKRD13D, KLHL7, OSTM1, RCBTB2, LATS1, JADE3, CBLC, SIRT3, DCUN1D3, MEX3B, KLHL29, RAPSN, UBE2Q1, ZNRF2, USP15, BTBD6, PHF20L1, UBA1, NDOR1, SENP3, USP2, MAX, ASB15, RCOR1, UBA2, CUL5, CHD3, EPS15, SLX4, UFL1, TAB3, ZNHIT6, RNF151, USP14, RNF38, ZBTB11, TAF1, TRIM66, MAP1LC3C, SFN, WDR12, E2F6, POLH, RMND5B, DTX3, COP1, SMARCD2, ABRAXAS2, MBD3L4, WIZ, NFXL1, INO80, TRAF4, ZFAND5, BRAP, UBAP2, TRIM22, BRD3, FBXO3, TRIM32, USP39, USP6, TRAF3IP2, PHC1, TRIM23, CBX5, TRIP12, ANKRD13B, PEX10, SMARCD1, AIRE, USP49, TDRD1, TRIM3, USP50, WDR53, USP28, DZIP3, BTBD16, FBXO7, EZH2, GAN, SMYD2, KCTD7, RNF103, UNKL, RAD23A, PHF8, MIDN, ELL, MDC1, UBE2S, EHMT1, TRIM34, BTBD8, ARID3C, LRRC41, BCOR, UBE2C, FBXO25, UBTD2, ZC3H12A, EPN2, ANAPC4, CHD9, TRIM74, ATXN3L, KAT2B, TRIM52, PATZ1, SMURF2, SFMBT2, GMPS, FBXO2, KDM2A, ZNHIT3, INO80E, FBXO27, USP21, FBXO5, UBE2L6, NCF4, SUPT4H1, ZNF598, TLE3, ASH1L, WDR76, L3MBTL1, UBE2A, RNF111, ATG10, KMT5B, KDM5A, UHRF1, UBE2R2, CLOCK
Column: pnas.2220134120.sd01.xlsx-post-translational_library_ABBV-id
Caption: Dataset S01 (XLSX)  Click here for additional data file

Paper: PMC10120025
